Paper: PMC4139700
Source: Rummagene, which extracts columns of genes from supplementary tables. Genes are given as human symbols even where the study used another organism, and not in the table's order.

Column: fpsyt-05-00109.nxml--Gene
Caption: has been identified as a causative component for many psychiatric and neurological disorders (Table **1**)  A selection of human disorders associated with dysregulation of key AIS componentsSCN1ASCN1BSCN2AANK3AllSPTAN1SPTBN2SPTBN4NFASCCHL1FGF14
Genes (10): ANK3 SCN1B SPTBN2 NFASC SPTBN4 SCN2A FGF14 CHL1 SPTAN1 SCN1A
